Gene lists read by software from the paper's tables and supplementary files (Rummagene). Names were converted to human gene symbols, whatever the organism studied; row order is not kept.

Genes (645): A1BG, ABL1, ACAA1, ACE2, ACP5, ACTN2, ACVRL1, ACY1, ADA2, ADAM12, ADAM22, ADAM8, ADAMTS15, ADAMTS16, ADAMTS8, ADAMTSL2, ADAMTSL5, ADGRG1, ADGRG2, ADH1B, ADH4, ADIPOQ, ADM, AFM, AGRN, AGRP, AGXT, AHCY, AHNAK, AIFM1, AKR7L, ALDH1A1, AMBP, AMOT, ANGPTL2, ANXA1, APBB1IP, APCS, APEX1, APOA1, APOA2, APOA4, APOD, APOF, APOM, ARSA, ASAH2, ASGR1, ASGR2, ATOX1, ATRN, B2M, B4GALT1, BACC1, BACH1, BAG4, BAIAP2, BCHE, BECN1, BID, BMP10, BMP4, BMPER, BOLA1, BPIFB2, BSG, BST2, BTN2A1, BTN3A2, C19orf12, C1QTNF9, C1R, C1RL, C1S, C1orf56, C2, C3, C4BPB, C5, CA14, CA5A, CA6, CALB2, CAPG, CBLN4, CBS, CC2D1A, CCDC80, CCER2, CCL16, CCL18, CCL19, CCL20, CCL21, CCL22, CCL27, CCL3, CCL4, CCL7, CCN3, CCN5, CD163, CD209, CD22, CD248, CD27, CD28, CD2AP, CD300A, CD300C, CD300E, CD300LF, CD302, CD34, CD38, CD4, CD5, CD59, CD6, CD72, CD74, CD83, CD93, CD99L2, CDCP1, CDH2, CDH5, CDHR1, CDHR2, CDHR5, CEACAM8, CEBPB, CEMIP2, CES1, CES3, CFB, CFC1, CFD, CFI, CFP, CHCHD10, CHRDL1, CILP, CKAP4, CKB, CLEC10A, CLEC4A, CLEC4D, CLEC4G, CLEC4M, CLEC6A, CLEC7A, CLMP, CLSTN3, CNTN3, CNTN4, COCH, COL15A1, COL18A1, COL4A1, COL6A3, COLEC12, COMP, CPB2, CPM, CPXM2, CREG1, CRELD1, CRH, CRHBP, CRIP2, CRTAC1, CSF1, CSF1R, CSF3, CSF3R, CSPG4, CSRP3, CST3, CST7, CSTB, CTBS, CTHRC1, CTSB, CTSD, CTSO, CTSZ, CWC15, CXADR, CXCL10, CXCL11, CXCL13, CXCL14, CXCL16, CYTL1, DBI, DCC, DCXR, DDAH1, DDC, DDT, DLL1, DMP1, DNAJA2, DNER, DNMBP, DPT, DPY30, DSC2, DSCAM, DSG2, DUT, DYNLT1, ECHDC3, ECHS1, EDN1, EFCAB14, EFNA1, EFNA4, EGFL7, EGFR, EGLN1, EIF4G1, ELN, ELOA, ENG, ENPP5, ENPP6, ENPP7, ENTR1, EPHA1, EPHB6, ERBB2, ERMAP, ERP44, ESM1, EZR, F3, F7, F9, FABP1, FABP4, FABP5, FAM20A, FAP, FAS, FBLN2, FBP1, FCAMR, FCAR, FCER2, FCN1, FCN2, FCRL1, FETUB, FGA, FGF21, FGFR2, FGR, FLT3LG, FLT4, FN1, FOLR2, FSTL3, FTCD, FUOM, FURIN, FUS, GALNT10, GAPDH, GASK1A, GBP1, GCG, GCHFR, GDF15, GDF2, GFER, GFRA1, GFRAL, GGH, GGT1, GH1, GHR, GLA, GM2A, GOLM2, GPD1, GPKOW, GPRC5C, GRPEL1, GSN, GSTA1, GSTA3, GUSB, GZMA, HAO1, HAVCR1, HAVCR2, HCLS1, HDGFL2, HEG1, HEXIM1, HGF, HHEX, HIP1R, HJV, HNMT, HNRNPUL1, HPGDS, HRC, HS6ST2, HSD11B1, HSPG2, ICAM1, IDUA, IFI30, IFNLR1, IGDCC4, IGFBP1, IGFBP2, IGFBP4, IGFBP6, IGFBPL1, IGSF21, IGSF3, IGSF8, IGSF9, IL10RB, IL12B, IL13RA1, IL16, IL17RB, IL18, IL18BP, IL18R1, IL1RAP, IL1RN, IL2RA, IL6, IL7R, INHBB, INHBC, INPP5D, INPPL1, IPCEF1, ISM1, ITGA11, ITGA2, ITGA5, ITGAM, ITGAV, ITGB1, ITGB2, ITGB5, ITGB6, ITGBL1, ITIH4, KCTD5, KHK, KIT, KITLG, KLK13, KRT18, KYNU, L1CAM, LACRT, LAIR1, LAMP2, LBP, LBR, LCAT, LCN2, LDLR, LECT2, LEP, LEPR, LGALS1, LGALS3BP, LGALS4, LGALS9, LILRA2, LILRA5, LILRB1, LILRB4, LMNB1, LMNB2, LPL, LRCH4, LRP11, LRPAP1, LRRC25, LRRFIP1, LSP1, LTA, LTBP3, LTBR, MAD1L1, MAMDC2, MAN2B2, MARCO, MATN2, MEGF10, MEGF9, MELTF, MET, MFAP5, MME, MMP7, MMP8, MMP9, MPO, MRC1, MSR1, MTDH, MTUS1, MVK, MXRA8, MYBPC1, MYL3, MYOM2, MYOM3, MZB1, NADK, NAMPT, NBL1, NBN, NCAM2, NCF2, NECTIN2, NECTIN4, NEDD9, NFKBIE, NHLRC3, NOMO1, NOS3, NOTCH3, NPC2, NPDC1, NPPC, NRCAM, NT5C1A, NT5E, NTF3, NTRK3, NUCB2, NUDT5, OCLN, OGN, OLR1, ORM1, OSCAR, OSM, OXT, PAG1, PALM, PALM2AKAP2, PAMR1, PARP1, PAXX, PBLD, PBXIP1, PCBD1, PCSK9, PDCD1, PDCD5, PDGFC, PDZK1, PEBP1, PEPD, PGF, PGLYRP1, PI3, PIGR, PIK3IP1, PILRA, PILRB, PLA2G15, PLAT, PLAUR, PLIN1, PLTP, PLXDC1, POLR2F, PON2, PON3, PPL, PRAP1, PRCP, PRND, PRSS22, PRSS8, PRTG, PRTN3, PSAP, PSIP1, PSME1, PSME2, PSPN, PSRC1, PTGDS, PTH, PTN, PTP4A3, PTPRF, PTPRH, PTPRK, PTS, PXN, PZP, QPCT, RAB6A, RARRES2, RASSF2, RBKS, RBP5, RBP7, RCOR1, RELT, RETN, RGMA, RIDA, RNASE1, RNASE4, RNASE6, RNASET2, RNF149, ROBO2, RPL14, RRM2, RTN4R, S100A11, SAA4, SCAMP3, SCARB2, SCGB3A2, SCLY, SDC1, SEL1L, SELE, SELENOP, SEMA3F, SERPINA5, SERPINA6, SERPINA7, SERPINB8, SERPIND1, SERPINF1, SETMAR, SFRP1, SH2D1A, SHISA5, SIGLEC1, SIGLEC10, SIGLEC8, SIL1, SIRPB1, SIT1, SKAP1, SLC16A1, SLC39A14, SLC39A5, SLITRK2, SMAD5, SMNDC1, SMOC1, SNCG, SNRPB2, SORCS2, SORD, SOST, SPINK5, SPON2, SPRR3, SRP14, SRPK2, SSC4D, SSC5D, ST3GAL1, ST6GAL1, STAB2, STC1, STX4, SULT2A1, SUMF2, SUOX, SUSD2, TAFA5, TAX1BP1, TCOF1, TDO2, TFF3, TFPI2, TGFA, TGFB1, TGFBR2, THY1, TIE1, TIMP1, TMSB10, TNF, TNFRSF10A, TNFRSF10B, TNFRSF10C, TNFRSF11A, TNFRSF13B, TNFRSF14, TNFRSF1A, TNFRSF1B, TNFRSF4, TNFRSF6B, TNFRSF9, TNFSF13B, TNFSF14, TNFSF8, TOP2B, TPP1, TPR, TREM2, TREML2, TRIM24, TSPAN1, TXLNA, UBE2L6, UPB1, USP28, VAMP5, VEGFA, VEGFB, VEGFD, VIT, VNN1, VNN2, VSIG4, VSNL1, VWA1, VWC2, WFDC2, WFIKKN1, WFIKKN2, WIF1, WWP2, XG, YAP1, ZBTB17, ZHX2
Column: 12933_2026_3363_MOESM1_ESM.xlsx-Supplementary_Table_3-Supplementary_Table_3_Mediation_analyses_of_proteins_in_the_pathway_from_MVPA_to_T2D

Genes (30): AKR7L, ALDH1A1, APOF, CBLN4, CKB, CTSB, DNPEP, FGFR4, GAS2, GCHFR, GHRL, IGFBP1, IGFBP2, IL17RB, ITIH3, KLB, MTUS1, PCBD1, PDZK1, PPL, PTP4A3, PTS, RBKS, RET, RIDA, SCGB3A1, SCGB3A2, SLC39A14, SSC4D, ZP3
Column: 12933_2026_3363_MOESM1_ESM.xlsx-Supplementary_Table_11-Unnamed_1

Genes (402): ABHD14A, ABHD14A-ACY1, ABHD14B, ABHD16A, ACTR8, ACVR2B, ACY1, ADAMTS7, ADCY2, ADRA2A, AGER, AGPAT1, AIF1, AKNA, ALAS1, AMIGO3, AMT, APOC1, APOC4, APOE, APOM, ARHGEF18, ARHGEF26, ASIC1, ATF1, ATF6B, ATP6V1G2, BAALC, BAG6, BCKDK, BHLHE41, BLK, BMP8A, BMS1, BPTF, BRD2, BTN3A2, BTNL2, C12orf43, C17orf107, C1QBP, C1orf105, C2, C2orf68, C3orf22, C4A, C4B, C6orf15, C6orf47, C8orf74, CACNA1D, CAMKV, CCDC12, CCDC92, CCHCR1, CDHR4, CDSN, CEBPG, CERS5, CETP, CFB, CHDH, CHRNB4, CHRNE, CHST13, CLDN23, CLIC1, COBLL1, COX14, CRAT, CRIPT, CSGALNACT2, CSNK2B, CTSB, CYP21A2, CYP7A1, DDAH2, DDR1, DDX39B, DEFB130B, DEFB134, DEFB135, DEFB136, DHX33, DHX36, DIP2B, DNAH10, DOK7, DOLPP1, DRAM1, DTX2, DUSP7, DXO, ECT2, EGFL8, EHMT2, EIF2S2, EIF5A2, ELP6, ENO3, ERI1, ERICH5, ERLIN1, EVI2A, EVI2B, EXOC6, EYA2, FAM167A, FAM186A, FDFT1, FKBPL, FLOT1, FNDC4, FOXP4, FRS2, GATA4, GCFC2, GJC3, GKAP1, GLT8D1, GMPPB, GNAT1, GNL3, GP1BA, GPANK1, GPD1, GPSM3, GPX1, GRB14, GTF2H4, GUSB, H1-5, H2BC15, H3C12, HEMGN, HGFAC, HLA-A, HLA-B, HLA-C, HLA-DMA, HLA-DOA, HLA-DQA1, HLA-DQA2, HLA-DQB1, HLA-DQB2, HLA-DRA, HLA-DRB1, HLA-DRB5, HNF1A, HNRNPK, HSPA1A, HSPA1B, HSPA1L, HUNK, IDNK, IER3, IER5L, IFI30, IFT172, IGF1, IGF2, IL12RB1, IL17RB, INKA1, INS, INS-IGF2, INSR, IP6K1, IQCN, IRAK2, ITIH1, ITIH3, ITIH4, JMJD1C, JUND, KAT8, KIF27, KIF2B, KIF9, KLB, KLHL18, LARP4, LCORL, LIAS, LIMA1, LSM2, LSM4, LST1, LTA, LTB, LY6G5B, LY6G5C, LY6G6C, LY6G6D, LY6G6F, LY6G6F-LY6G6D, MACF1, MAS1L, MAST3, MCC, MCCD1, MDFI, MEPE, MFHAS1, MICA, MICB, MICU3, MIGA2, MINK1, MKRN2, MKRN2OS, MON1A, MORC2, MPIG6B, MPND, MPV17L2, MRPL19, MSH5, MSL2, MSRA, MST1, MST1R, MTMR9, MUCL3, MUSTN1, MYL3, NAT2, NBEAL2, NCEH1, NCR3, NECTIN2, NEIL2, NEK4, NELFE, NEU1, NF1, NFIB, NFKBIL1, NICN1, NISCH, NLRC5, NOTCH4, NSMAF, NT5DC2, NUP37, NUP88, OASL, OMG, OR2AE1, OR2B2, OR2H1, ORM1, ORM2, PABPC4, PAPPA, PARPBP, PARVB, PBRM1, PBX2, PCBP4, PCCB, PDE4C, PEPD, PEX11G, PFN1, PGR, PIGC, PIK3R2, PINX1, PLD2, PMCH, PNPLA3, PNPLA5, POC1A, POMZP3, POP1, POU5F1, PPARG, PPM1M, PPP1R3B, PPP2R3A, PPT2, PRKCD, PRRC2A, PRRT1, PRSS36, PRSS53, PRSS55, PRSS8, PSORS1C1, PSORS1C2, PTH1R, PTPA, PTPN23, QNG1, RAB3A, RABEP1, RAF1, RALY, RASGEF1A, RBM5, RBM6, REEP3, RET, RFPL1, RGS12, RIDA, RMI1, RNF123, RNF167, RNF181, RNF5, RP1L1, RPAIN, RPL29, RPL9, RPP21, RPS10, SAMM50, SAPCD1, SCAP, SDCBP, SELENOK, SEMA3F, SERPINF1, SERPINF2, SETD2, SFMBT1, SFTA2, SKIC2, SLC1A4, SLC25A11, SLC2A2, SLC35G2, SLC35G5, SLC44A4, SLCO1B1, SLCO1B3, SMARCD1, SMIM14, SOX5, SOX7, SPAG7, SPCS1, SSC4D, STAB1, STAG1, STAP2, STIMATE, STIMATE-MUSTN1, TAAR1, TAAR2, TCF19, TCTA, TH, TKT, TLCD2, TLR9, TMEM150A, TNF, TNKS, TNXB, TOMM40, TRAIP, TRIB1, TRIM27, TRIM39, TRIM39-RPP21, TRIM4, TRPS1, TSBP1, TSEN2, TWF2, UBA7, UBQLN1, UBXN2B, UGDH, UPK3B, UQCC5, UROC1, USP39, VAMP5, VARS1, VARS2, VEGFA, VKORC1, VWA7, WASHC3, WDR81, WHR1, WHRN, XKR6, YBX3, YWHAG, ZBTB12, ZFAND3, ZFHX3, ZHX3, ZNF423, ZNF646, ZNF664, ZP3
Column: 12933_2026_3363_MOESM1_ESM.xlsx-Supplementary_Table_15-Unnamed_1

Genes (411): ABHD14A, ABHD14A-ACY1, ABHD14B, ABHD16A, ACTR8, ACVR2B, ACY1, ADAMTS7, ADCY2, ADRA2A, AGER, AGPAT1, AIF1, AKNA, ALAS1, AMIGO3, AMT, ANTXRL, APOC1, APOC4, APOE, APOM, ARHGEF18, ARHGEF26, ASIC1, ATF1, ATF6B, ATP6V1G2, BAALC, BAG6, BCKDK, BHLHE41, BLK, BMP8A, BMS1, BPTF, BRD2, BTN3A2, BTNL2, C12orf43, C17orf107, C1QBP, C1orf105, C2, C2orf68, C3orf22, C4A, C4B, C6orf15, C6orf47, C8orf74, CACNA1D, CAMKV, CCDC12, CCDC92, CCHCR1, CDHR4, CDSN, CEBPG, CERS5, CETP, CFB, CHDH, CHRNB4, CHRNE, CHST13, CLDN23, CLIC1, COBLL1, COX14, CRAT, CRIPT, CSGALNACT2, CSNK2B, CTSB, CYP21A2, CYP7A1, DCP1A, DDAH2, DDR1, DDX39B, DEFB130A, DEFB134, DEFB135, DEFB136, DHX33, DHX36, DIP2B, DNAH10, DOK7, DOLPP1, DRAM1, DTX2, DUSP7, DXO, ECT2, EGFL8, EHMT2, EIF2S2, EIF5A2, ELP6, ENO3, ERI1, ERICH5, ERLIN1, EVI2A, EVI2B, EXOC6, EYA2, FAM167A, FAM186A, FDFT1, FKBPL, FLOT1, FNDC4, FOXP4, FRS2, GATA4, GCFC2, GJC3, GKAP1, GLT8D1, GMPPB, GNAT1, GNL3, GP1BA, GPANK1, GPD1, GPSM3, GPX1, GRB14, GTF2H4, GUSB, H1-5, H2AC15, H2AC16, H2AC17, H2BC15, H2BC17, H3C11, H3C12, H4C13, HEMGN, HGFAC, HLA-A, HLA-B, HLA-C, HLA-DMA, HLA-DOA, HLA-DQA1, HLA-DQA2, HLA-DQB1, HLA-DQB2, HLA-DRA, HLA-DRB1, HLA-DRB5, HNF1A, HNRNPK, HSPA1A, HSPA1B, HSPA1L, HUNK, IDNK, IER3, IER5L, IFI30, IFT172, IGF1, IGF2, IL12RB1, IL17RB, INKA1, INS, INS-IGF2, INSR, IP6K1, IQCN, IRAK2, ITIH1, ITIH3, ITIH4, JMJD1C, JUND, KAT8, KIF27, KIF2B, KIF9, KLB, KLHL18, LARP4, LCORL, LIAS, LIMA1, LSM2, LSM4, LST1, LTA, LTB, LY6G5B, LY6G5C, LY6G6C, LY6G6D, LY6G6F, MACF1, MAS1L, MAST3, MCC, MCCD1, MDFI, MEPE, MFHAS1, MICA, MICB, MICU3, MIGA2, MINK1, MKRN2, MKRN2OS, MON1A, MORC2, MPIG6B, MPND, MPV17L2, MRPL19, MSH5, MSL2, MSRA, MST1, MST1R, MTMR9, MUCL3, MUSTN1, MYL3, NAT2, NBEAL2, NCEH1, NCR3, NECTIN2, NEIL2, NEK4, NELFE, NEU1, NF1, NFIB, NFKBIL1, NICN1, NISCH, NLRC5, NOTCH4, NSMAF, NT5DC2, NUP37, NUP88, OASL, OMG, OR2AE1, OR2B2, OR2H1, ORM1, ORM2, PABPC4, PAPPA, PARPBP, PARVB, PBRM1, PBX2, PCBP4, PCCB, PDE4C, PEPD, PEX11G, PFN1, PGR, PIGC, PIK3R2, PINX1, PLD2, PMCH, PNPLA3, PNPLA5, POC1A, POMZP3, POP1, POU5F1, PPARG, PPM1M, PPP1R3B, PPP2R3A, PPT2, PRAG1, PRKCD, PRRC2A, PRRT1, PRSS36, PRSS53, PRSS55, PRSS8, PSORS1C1, PSORS1C2, PTH1R, PTPA, PTPN23, QNG1, RAB3A, RABEP1, RAF1, RALY, RASGEF1A, RBM5, RBM6, REEP3, RET, RFLNA, RFPL1, RGS12, RIDA, RMI1, RNF123, RNF167, RNF181, RNF5, RP1L1, RPAIN, RPL29, RPL9, RPP21, RPS10, SAMM50, SAPCD1, SCAP, SDCBP, SELENOK, SEMA3F, SERPINF1, SERPINF2, SETD2, SFMBT1, SFTA2, SKIC2, SLC1A4, SLC25A11, SLC2A2, SLC35G2, SLC35G5, SLC44A4, SLCO1B1, SLCO1B3, SMARCD1, SMIM14, SOX5, SOX7, SPAG7, SPCS1, SSC4D, STAB1, STAG1, STAP2, STIMATE, STIMATE-MUSTN1, TAAR1, TAAR2, TCF19, TCTA, TH, TKT, TLCD2, TLR9, TMEM150A, TNF, TNKS, TNXB, TOMM40, TRAIP, TRIB1, TRIM27, TRIM39, TRIM39-RPP21, TRIM4, TRPS1, TSBP1, TSEN2, TWF2, UBA7, UBQLN1, UBXN2B, UGDH, UPK3B, UQCC5, UROC1, USP39, VAMP5, VARS1, VARS2, VEGFA, VKORC1, VWA7, WASHC3, WDR81, WHR1, WHRN, XKR6, YBX3, YWHAG, ZBTB12, ZFAND3, ZFHX3, ZHX3, ZNF423, ZNF646, ZNF664, ZP3
Column: 12933_2026_3363_MOESM1_ESM.xlsx-Supplementary_Table_15-Unnamed_2

Paper: PMC13602772
